Paper: PMC6539443
Source: Rummagene, which extracts columns of genes from supplementary tables. Genes are given as human symbols even where the study used another organism, and not in the table's order.

Column: ol-18-01-0872.nxml--Unnamed_1
Caption: lines, expression of 18 genes was increased, while expression of 9 genes was decreased (**Table I**)  List of genes up- or downregulated (>2-fold change) in T.Tn and TE2 cellsGene symbolCEACAM6ACSS2ASNSCBSCEACAM5CHAC1CYP1B1ETV5FGF19GCNT3GDF15LCN2PSAT1S100PSCDSTC2TMPRSS4VEGFAALPPL2EFEMP1GPR87TGFB2PHLDB2COL12A1WISP2LHFPC3orf57
Genes (27): CYP1B1 S100P GDF15 PHLDB2 TMPRSS4 CHAC1 SPTSSB CEACAM5 LHFPL6 VEGFA STC2 FGF19 SCD COL12A1 PSAT1 GCNT3 ASNS CCN5 ETV5 GPR87 EFEMP1 CBS ALPG ACSS2 TGFB2 LCN2 CEACAM6
